Paper: PMC6474864
Gene lists read by software from the paper's tables and supplementary files (Rummagene). Names were converted to human gene symbols, whatever the organism studied; row order is not kept.

Column: 41598_2019_42680_MOESM2_ESM.xlsx-Table_S1-Table_S1_Overview_of_primer_sequences_used_for_validation_of_RNA_sequencing
Caption: the six genes examined and their respective primer pair sequences are shown in Table **S1**  supplementary tables
Genes (6): FABP4, FAP, FOXB1, DCN, SBK2, PAX2

Column: 41598_2019_42680_MOESM2_ESM.xlsx-Table_S3-Unnamed_1
Caption: the six genes examined and their respective primer pair sequences are shown in Table **S1**  supplementary tables
Genes (1607): RIMBP2, F5, CD300E, ARX, NLGN4X, SCIN, ARHGEF15, CPLX2, TNFRSF18, C4B, GBP4, OSBPL6, PLXNC1, SLC43A1, LRCH2, MAFF, NFATC2, AFF3, MRAP2, LRRC8C, CNTN3, COL14A1, PROX1, SACK1B, ATRNL1, RFTN2, CD163, CCL11, ITGAX, ETV1, PTPN5, DOK2, SIRPB1, PLA2G7, ADAMTS4, TIPE2, KCNMB1, DPP7, NR5A2, BTN3A3, ELMO1, ALPK2, MS4A7, APBB1IP, ROBO2, RGS1, TMEM255A, GGTA1, GADD45B, PTGDS, VAMP5, CHIT1, PACSIN1, ZCCHC24, KCNK6, SPON2, FRMD6, SCG2, PRCD, PYGO1, CSMD1, SPTBN5, PTAFR, RECQL4, SYDE1, IL15RA, RUNX2, IKZF1, DIO2, CPNE5, AQP1, RGS16, EFCC1, SLC1A6, CD163L1, WDR62, RECK, LPAR6, XYLT1, ECM2, ARSI, NR3C1, KANK3, CSGALNACT1, RERG, ISLR, CLEC10A, CARD16, TIMP3, NLRC3, ENAM, S1PR1, IL7R, ANPEP, NRP2, AOAH, LRRC55, HHIPL1, CLMP, PID1, ADM, TRPA1, PODNL1, GALNT5, VSIG4, PTPRO, COL4A1, NTRK2, PDGFRL, TEK, SAMSN1, FLI1, ANKRD22, A4GALT, HLA-B, PWWP3B, PDE2A, SFRP1, STAR, PLEK, CD209, PDLIM5, FN1, RASIP1, SMPDL3A, HTRA3, HEYL, ABCA9, GATA4, IDO1, TRPV2, WDR17, PTGER2, GPR176, PLXDC1, LUM, CPZ, NPY1R, TNFRSF9, RTN4RL2, EGR2, HTR2B, FGD5, CHGB, ME1, PREX2, HP, FCGR3A, ELL2, CACNA2D4, CMKLR1, CHST11, SCIMP, PEAR1, RAMP1, GPR137B, RASGRF2, DAPL1, DYNLT3, PLXNA4, IGDCC4, PCDH12, SERPINA1, TFEC, HOXD10, PAG1, BEND4, VNN1, FOLR2, HYCC1, PAMR1, RAB42, EPSTI1, GPR132, VCAN, ESR1, KCNJ2, IFI16, IL4R, PPP2R2B, EVI2A, ADAMTS2, PKIB, BTN3A2, IGFBP7, OLFM4, NNMT, ELOVL2, GAB3, ITGA5, GLRX, NECTIN1, ANTXR2, PLAT, COL12A1, FGF7, SH3RF3, THBS1, PLPP4, C8orf88, FHL2, HEPH, TMEM98, KCNE4, ITGA8, CST7, KCNH3, FSTL1, LYZ, ALPL, CYP7B1, TIPE3, TYMP, IL18, HLA-DQB1, IL6ST, STARD8, NLRC5, THSD7B, SH2B3, SPHK1, PLK3, PDK4, FOXF1, HCST, CASP1, MT1E, SELENOM, CD14, CILP, TLL1, IL10RA, FCGR1A, VSTM4, STK17B, LCP2, MEGF10, SLC47A1, TBXAS1, FBXL7, IL1B, CH25H, SYNPO, CHI3L1, CSMD2, EMILIN2, PDZK1IP1, TNFRSF1B, HOPX, FCN1, ID1, KLHL6, OLFML2B, KLF2, SMIM3, CXCL9, NPL, CR1, FGF1, LRRC17, SH3BGRL, ANOS1, ADAMDEC1, SLC7A2, PRRG3, CIT, SSUH2, HS3ST3B1, SSC5D, ADAMTS10, PRKD1, TNFRSF14, GPR68, CPNE8, TLE4, NINL, SAMD5, GLT8D2, LILRB4, GNG11, CP, CSF1R, FCGR2A, HSD17B11, LCN10, CXCL8, CFD, THBD, FEZ1, LY6G5B, SERPINE2, SHE, ANKRD44, HCAR2, FMO3, COLEC12, NKX3-1, SECTM1, MXRA8, BASP1, CD28, CFH, IFIT2, PYCARD, MMP16, NCKAP1L, ADA2, ITPR1, SHISA2, DPT, GPM6A, ISM1, RNASE6, JAZF1, CCDC68, WAS, HIC1, GZMA, TMEM47, PDE10A, LRRC15, ALOX5, SELL, NEXN, TIMP2, DOCK10, C1QTNF7, BCL2, CLDN9, P2RX7, PDE1B, ADRA1B, CCN2, C1QTNF1, CCDC85A, RGCC, SLA, MYCT1, LAMA4, APCDD1, COXFA4L3, TAGAP, GALNT18, MSC, DPYSL3, CCR1, ETS1, GATM, IFNGR1, SLC40A1, LYVE1, JAK3, RAB6D, ATP2A3, KCNJ8, MARCHF1, PLN, JAML, CYSRT1, PNMA2, KCND3, THSD7A, FMO2, FGB, GPC6, C12orf60, PLVAP, RGL1, MMRN2, OMD, CXCL12, IL2RA, CD69, DCHS2, FLT1, KLHL4, KITLG, HLA-DQA1, GALNT15, DEPTOR, ITGA1, CA2, GPX8, C1S, NUDT10, ADGRL4, FCHO2, ARL15, APELA, DCLK1, HHIP, PRICKLE2, TMEM119, CCNF, HECW2, SAMD9L, SAA2-SAA4, PALM3, ANGPT2, CCDC69, ADGRA2, FAP, RUBCNL, SFXN3, TRABD2B, RFTN1, SCARF2, IGSF6, SLC7A7, INPP5D, CYS1, ADAMTSL1, ABCG2, APLNR, ITGBL1, NID2, MICU3, ARHGAP9, SLC31A2, LCN2, ZFHX4, JPH4, NAAA, STK32B, CX3CR1, EPS8, TMEM86A, GNG4, TMOD2, KIFC1, IGLL5, CLEC7A, MYOCD, SIRPA, C4A, HASPIN, SLC2A3, C2CD4B, SLC16A2, C1R, IL1RN, ODAD2, PRKG1, TMIGD3, CD53, DACT2, DIPK2B, GSPT2, RBMS3, FYB1, BHLHE41, TG, AKT3, SDC2, VIT, ZNF521, DPYSL2, CIMAP1B, SMOC2, NTM, HOXC6, ULBP3, RAMP2, GPRASP1, C3AR1, MAP1B, PPP1R16B, NRXN2, RHOJ, CXCL14, SKIDA1, HS3ST1, GNB4, COX7A1, PIEZO2, CILP2, ANGPTL2, ATP8A2, EOGT, CLDN5, SLFN11, PTGIS, ITPRIP, FOXI3, DPYSL4, APOD, CEBPD, HLA-DQB2, LMOD1, PIK3AP1, ADAMTSL2, JAK2, SERPINI1, SLITRK2, BCL6B, HEG1, SERPING1, GRIK3, HLA-DOA, GPNMB, UBE2QL1, LHFPL2, PPM1L, MATN3, RASAL3, GFPT2, CAMK2D, CDK14, CXCL2, IL32, APOL6, GPR4, THSD1, GIMAP4, ENPP1, LGALS9, RASGRP3, SPARC, CNTNAP1, TACC1, CNGB1, RGS7BP, NPR3, INPP4B, ABCB4, CD74, ERO1B, PLEKHG4B, CCN4, DLX4, IL3RA, TRPS1, C11orf96, JCHAIN, IL15, DHRS3, ADH1B, CD38, GABRB3, SPAG5, CYBB, ARHGAP31, RAB3IL1, IGFBP4, SLC9A9, LHX9, LAT2, PCYT1B, COL21A1, NID1, UBA7, FAM13C, LXN, HOXC12, NRROS, STEAP4, LAG3, FIBIN, SVEP1, BCHE, C9, TNFRSF11A, STING1, FOXB1, LAIR1, MNDA, LSP1, C7, SERPINB9, THBS2, GASK1B, HAPLN1, TBC1D4, FCGR3B, CERKL, TBX18, MMP1, CRACR2A, ARHGAP18, CYRIA, CXCL3, CDC20B, LRRC25, COL15A1, SYPL2, GIMAP5, PARVG, MYH11, MGLL, RASSF10, GREM1, GAL3ST4, HLA-DPB1, ARHGAP24, RUNX1T1, GAS1, TNFAIP8, CHRNA1, TMEM150C, CNRIP1, LYPLAL1, NDNF, TLR4, ENPEP, NFAM1, FAM171B, ABI3BP, KCNT2, CADPS, IL21R, CDO1, SIGLEC7, AKR1C3, KCNK3, EPHA3, SLAMF7, NEGR1, BMERB1, PRELP, LDAF1, FCGR2B, FGF13, AIF1, ACVRL1, HBA2, SCN7A, EVPLL, VSNL1, FBN3, COL8A2, CD93, RIPOR2, SEPTIN4, P2RY2, TNFRSF11B, SLC2A5, NPTX2, C3orf70, CYBRD1, NIBAN1, GRK3, TM6SF1, SLC24A3, SLC11A1, TMEM26, RAC2, TGM7, MEDAG, DCN, AGAP2, TLR3, CORO1A, CASP10, KCNA6, WIPF1, STOM, SLCO2A1, HLA-F, SMARCA2, ADAP2, LAMP5, CCL21, SPI1, PLA2G2A, ADAM23, MAPK11, RNFT2, SLC28A2, SERPINB1, EAF2, SLC38A5, IRF1, RCN3, COL6A3, HLX, CYTIP, COL11A1, SEMA5B, CELF2, CLEC2B, MZB1, BCL11B, ANK1, DACT3, WSCD1, CTHRC1, NEFH, SNCAIP, TYROBP, RRAS, MAOB, RCSD1, ACSL5, SYNPO2, PEG3, MMRN1, CSTA, NRP1, CAV1, FILIP1L, SUCNR1, NDN, HCK, SLIT2, ACTA2, CHST7, CD4, CHN1, MMP2, GIMAP6, AXL, HBEGF, VWC2, PON3, RTN1, SLITRK4, KSR2, IFFO1, COL3A1, TPSB2, NLRP3, SIGLEC9, MAP1LC3A, ITM2B, SPN, PLA2G4C, OVOL1, PAPSS2, PCDH17, CCN1, ITGA11, ERG, ITGAM, CD2, KCNS3, EPB41L3, PLCL1, TSPAN8, TCF21, MKI67, ASPNAT, IFIT3, IRAK3, SATB1, SLC46A3, SFRP4, TMEM158, NECAB1, OBSCN, CD248, SETD7, SERPINA3, JUNB, MEIS2, MSR1, KYNU, PTPRC, NOTCH4, BTK, CD44, DOK6, PLPPR4, PLAGL1, SATB2, CCDC80, LAMB1, PAX2, ADAMTSL4, SELENOP, SERPINB8, TESC, ROBO4, STARD13, SLAMF8, OGFRL1, MSN, MAP3K9, PHLDB2, TMEM273, ITGA2, NLRC4, FLRT2, PARM1, APOBEC3G, CFB, ENOX1, CEACAM7, CHST2, PI15, MOXD1, CAVIN1, NR4A3, CPE, GGT5, NUPR1, RCOR2, FBN1, PPP2R2C, LY86, CCL2, LRRK2, SASH3, RAB6C, PKIA, APOE, LIPA, RARRES1, NME5, PDE1A, ATP1B2, MT1G, PRKCB, NR1H4, HLA-DMB, SGPP1, APOL3, FOXL1, KIF18B, COL5A2, OSCAR, SHC2, CXCR6, CTBS, LRRN4CL, CD36, TTYH2, H3-5, MS4A6A, PLA2R1, INHBA, ADGRB3, LAPTM5, CYTH4, MYBL2, WDFY4, SEPTIN11, G0S2, HTRA1, APOBR, RHOH, PTGS2, CACNA1C, APOC4, ATP10D, COL8A1, EFEMP1, S100A9, EIF2S3B, SPP1, ABCB1, CSF2RB, COPZ2, RCAN2, CMKLR2, SPRED1, ITGB6, GIMAP1, RPS27L, ITGAL, TCIM, CDH11, PROS1, CCR2, PRF1, ICAM1, ALKAL2, ITM2A, LOC124900467, TNFSF8, MAN2A1, CTSL, GTSF1, RARRES2, RAP1GAP2, TMEM204, MAF, PGAM4, ESPL1, IL33, PITX2, RGS4, OSTM1, TRIL, CHSY3, NCF4, TNFRSF8, ECSCR, ESAM, CHI3L2, GNG2, CDH2, SCG5, CACNA2D1, OR2I1, DACT1, CLIC2, ANTXR1, FAM81B, MS4A4A, SP6, CREB3L1, SFRP2, ADAM22, COL10A1, CHRD, IRAG1, BCL2A1, LPL, ACAN, PROX2, LHFPL6, AEBP1, KCNAB2, IL16, FBLN5, FLT3LG, PLSCR4, HSPB8, STX11, PLS3, PLD4, SELP, WASF3, GPR78, TGFA, TMEM154, ZEB1, TBX15, TGFB1I1, CLEC4E, CASS4, IL7, FKBP1C, HS6ST2, XKR7, ENPP2, ATP8B4, COL5A1, RGS5, GJB6, GRK5, SFMBT2, EMCN, RGS2, ZNF365, STEAP2, GPR85, FPR1, AQP9, MCC, BGN, PCSK6, FNDC4, ADCY4, JRK, LCK, SP140, PRDM1, P2RY1, VWA5A, B3GNT9, HBA1, MME, SLC16A7, IL6, ADGRL1, SIAH3, GPSM3, IRS1, PDLIM3, ALOX5AP, SLC2A13, TICRR, SAA1, LYSMD2, CD180, EDNRA, STARD5, HCLS1, FZD1, CFI, P3H3, CRISPLD2, PDZRN4, LDB2, RRAGD, SLC4A4, PPP3CC, RBP7, DIRAS3, ZEB2, SLITRK5, ARHGAP10, P2RY8, VWA1, SPARCL1, TPST2, PDGFD, FMO1, LCP1, CTSK, IRF8, CCL8, ELOVL4, HLA-DRA, NCF2, LHX4, WNT5A, SLC1A1, MMP19, ESM1, GRAP, ELFN1, CD8A, PTHLH, DKK2, IRAG2, PALLD, DUSP5, SYCE1, OSM, CXCL17, TSHZ2, GSDMC, MARCHF3, SCN1B, ABCA6, ARHGEF6, DNAJC12, CXCL11, ADGRE2, GIMAP7, LYL1, PSD3, THY1, ARHGDIB, APOL1, QPCT, GUCY1A1, ANXA6, PIF1, MYO1F, DUSP1, JAM2, TRABD2A, LDLRAD4, LPAR5, POGLUT2, MT1H, SQOR, IL18R1, SERPINB2, MAGEL2, ABCA8, EMILIN1, AMIGO2, PXDNL, PLAU, FAS, LRP1, GNA15, FAM43A, OLR1, C3, ECM1, OLFM1, SELPLG, SHOX2, MEF2C, EIF5A2, B2M, UNC5C, ZNF114, RAB8B, ZNF469, PGR, PLCB2, PCED1B, MGP, GUCY1A2, ABI3, TIGIT, SLPI, GMFG, SLC37A2, FAM78A, CCR5, RASSF4, POSTN, TCF4, LRRC4B, LY96, LILRA6, MTUS1, HLF, F2R, CD247, HSD11B1, UPP1, ARHGAP15, AHR, CALHM6, ST3GAL5, PCOLCE, EPAS1, LACC1, CPA3, TGFBI, GPR34, CLCNKA, CISH, SDS, SIGLEC1, OGN, GSTM5, C2, PDE5A, NR4A1, EMB, TFPI, LILRB2, LZTS1, ASPN, PROCR, C1QA, RAB27B, CELSR3, C3orf80, VNN2, CDH5, CD52, COMP, EDA2R, JAM3, BMP2, TMEM176A, VIM, GDF6, ICAM5, C2CD4C, COL6A2, WNT5B, EVA1C, SRPX2, CACNA1G, HGF, DTNA, FRMD3, IL2RG, COL16A1, MAPRE2, ARHGAP30, PLPPR3, TSHZ3, FXYD5, GEM, CAVIN3, TREM1, PHLDA1, TSPAN5, DKK3, RAMACL, CADM3, CD86, CD300A, GBP2, SPIB, SH2D3C, EGR1, ARSL, PDE4B, RARB, ADAMTS12, DGKI, ADAMTS7, TMEM200A, NLRP1, HAVCR2, FOXF2, SULT1C4, IGF1, TAP1, CPED1, SGCD, MGAT5B, FGR, SPOCK1, MRGPRF, PTPRB, AOC3, GJA1, TNFSF10, DISP3, LGALS2, LMO2, MFAP4, GJB2, IL2RB, DHRS9, ASPH, MAGEC2, SCUBE2, GSDME, BICC1, GZMK, SBSPON, CNTN1, OLFML1, RORA, COL6A1, FABP4, CLEC4A, HSPA12B, PLD1, SNX20, EDN3, GPR65, KIF12, CCBE1, MN1, EGR3, ABLIM3, MAN1C1, COL6A6, ADAM12, PDE3B, SOX18, VCAM1, TNFSF13B, GPRIN3, TLR6, C1QTNF5, TLR2, CLVS1, POU2AF1, CLEC14A, PDPN, SPATA18, PRRX1, EHD2, VAT1L, LILRB1, BMP6, FKBP7, TRIM22, AMPD3, MEIS3, KLHDC1, KCND2, PSTPIP1, CYP1B1, ZFP36, SULF1, CALCRL, GAS6, CLDN11, CCDC102B, ITPR2, NKD2, ASTN1, CLIC6, COL2A1, SLC18A2, ABHD3, FPR3, MFRP, LPXN, CDH13, PIK3R5, IFI30, C5AR1, CORIN, ADAM8, ADCYAP1R1, SLC16A3, DLK1, SSTR1, TNFAIP6, CD40, NIPAL2, SNCA, ZFPM2, CDC42EP5, ACTG2, GLI1, TCEAL7, UBD, PSMB10, RASA3, BNC1, PTEN, LIN7A, A2M, PRDM6, ST8SIA1, ENG, MARCO, GYPC, LILRB3, LOX, POMK, FCER1G, DERL3, PMP22, MYOM3, FGL2, CMTM3, TSHZ1, PRKACB, HAND2, VWF, CD274, C16orf89, COL1A2, KCTD12, HLA-DRB5, CCDC150, FAM89A, MSRB3, CACNA1H, TLR1, LOXL2, SLCO2B1, SNAP25, PSMB9, DLL4, NOD2, ITK, HS3ST3A1, MMP9, DUSP2, LRRC32, HMOX1, TDO2, POU2F2, RUNX1, DPYD, FLT4, ACKR1, MDFIC, NUDT11, WFDC1, LRRN3, CXCL10, SRGN, DEPP1, TLR8, CLIC4, AFAP1L1, CCL19, CTSS, MFNG, MRC2, GHR, INMT, F13A1, PDZD4, KCNK13, FST, CNR1, CYGB, SULT1A3, SIGLEC10, PTPN7, ELN, AOX1, CD1E, CXCL13, SLC16A6, KIF17, MPP1, SNAI2, FKBP5, APOC2, ALDH1A3, FKBP14, GIMAP2, RAB31, PTPRN2, HLA-DRB1, AK5, CALHM5, NALF1, CD3E, TRIM47, ARHGAP25, CLEC5A, EBI3, MMP11, H2BC12L, SOD3, SBK2, SKAP2, TIPARP, CCN5, MKRN3, PIK3CG, NKG7, FGD2, OLFML3, CD68, PDGFRA, PABPC3, MYO1G, SERPINE1, ABCC3, SCUBE1, LGALS1, EXOC3L1, CSNK2A3, ARHGAP20, PCK1, CNTN4, RHOBTB3, VGLL3, LST1, PTPRE, HBB, ADGRF5, BTBD19, PRSS35, APOC1, DDR2, STAT4, SEMA3C, HEY1, CSF2RA, BEND6, TM4SF18, MMP13, PAEP, CAMK4, FTL, PTPN22, CD48, SULF2, ITGB2, ITIH3, CSPG4, CD84, EPYC, VSIR, SIRPB2, PCOLCE2, SYNE1, SRPX, KLRG1, PLAUR, CLEC11A, MT1M, TMEM176B, DAB2, RASSF2, COL1A1, NAP1L3, NFASC, EBF1, CCDC152, HLA-DPA1, EDNRB, KCNA5, FCMR, DOCK2, BMP4, NRK, C1orf162, APOL4, PTN, PLEKHO2, TENM3, FERMT3, SAT1, TREM2, STAMBPL1, BIRC3, DCHS1, KDR, KLF6, PDE7B, CD96, PAPPA, EMP3, CD200, SPART, PLAAT4, GATA6, ST8SIA4, HAS2, KLF9, C1QC, NAV3, HLA-DQA2, HNMT, RAMP3, BIN2, CD34, TRPC6, MCTP1, ADORA2A, IGSF23, CALB2, EIF3CL, CCND2, TMEM215, PLOD2, HLA-A, SEMA6B, SIDT1, DNAJB4, PDGFRB, LAMA2, GPR183, FNDC1, FOSB, CDKN1A, CXCL1, TAGLN, TPBG, TNFRSF4, TIMP1, FHOD3, RASGRP2, PLA2G2D, HLA-DMA, FBXO32, CAVIN2, SCARF1, GULP1, MANEA, DOCK4, FAT4, GLIPR2, TIE1, TAFA2, DSEL, PRDM8, HK3, SGK1, SOCS3, OSMR, HLA-E, CARD6, PDCD1LG2, GFRA1, MPEG1, ERAP2, DOCK11, STAB1, GDNF, JCAD, ARRDC3, C1QTNF6, CD302, NTS, DOCK8, RHOB, ITGA4, GPR84, AMPH, SAA2, S100A8, TWIST1, EDIL3, SOCS2, GBP5, TNFAIP3, SCN9A, MLKL, MAN1A1, KLHDC7B, HMCN1, C1QB, CLSPN, MMP14, CBLN2, ACP5, TROAP, FOS, TLR7, FAM20A, CYP27A1, PTGER3, CALD1, CCL20, PLCXD3, GRIN2B, DRAM1, NR5A1, SNX10, EVI2B, CSF3R, CD79A, PODN, TBX3, SERPINF1, SLC16A14, HLA-C, DLC1, TPSAB1, RD3, GIMAP8, COL5A3, MT2A, ZBTB16, DPP4, NT5E, LTBP2

Column: 41598_2019_42680_MOESM2_ESM.xlsx-Table_S3-Unnamed_2
Caption: the six genes examined and their respective primer pair sequences are shown in Table **S1**  supplementary tables
Genes (1627): NCOR2, EXOC3L2, SATB2, CD3E, ANKRD22, SHOX2, SHISA2, SERPINE2, IRF8, GADD45B, GHR, CBLN2, HFE, PRRX1, SCN7A, NPY1R, SH3RF3, LRRN4CL, AK5, WNT5B, LAT2, CXCL11, PHLDA1, SIAH3, HHIP, HOXC12, TIPE2, COL6A6, BTN3A2, AOC3, ADAMTS7, ADGRE2, NLRC3, SYPL2, POSTN, HLA-E, CD300A, C5AR1, MAN1A1, HLA-DRA, CACNA2D1, GRK5, GPR34, CCL4, ACAN, COL5A1, FPR3, ENOX1, LRRC55, DPYD, AKT3, OSMR, RASSF4, LTBP2, MEIS2, TMEM98, EVI2A, KLHL4, HLA-DMB, GFPT2, CCN2, FRMD3, PTPRO, C4B, PACSIN1, C4A, SMARCA2, PEG3, RTN4RL2, ASPNAT, ADAM22, ETV1, TIMP3, IDO1, GPM6A, FAM43A, SIGLEC9, FCGR3A, SELENOP, CTHRC1, LILRB2, CLIC6, AMPH, ICAM1, APOBR, SELENOM, CRACR2A, JUNB, S1PR1, CYP7B1, PROX1, FCGR2B, ACTG2, MLKL, CERKL, LCP2, PDE7B, PTPRB, IL16, SAA2-SAA4, SAT1, APOD, UBE2QL1, CD1E, ADORA3, JRK, RAB42, BMP4, HSD11B1, XKR7, PLD4, MS4A4A, HLA-DPB1, CPED1, BCL6B, RAB27B, CSMD2, HYCC1, DOCK10, LYL1, FAM89A, UPP1, TWIST1, PEAR1, S100A9, RCAN2, CXCL10, H3-5, ABCG2, FKBP14, G0S2, LOXL2, COL8A2, GIMAP6, KCNK13, MN1, IL15RA, ESAM, FBXL7, FNDC4, ANGPTL2, CD38, OSTM1, HIC1, PPP1R16B, UNC5C, SLC7A7, TMEM204, PLA2G4C, PDGFRB, HSPA12B, PRKG1, CCL14, SUCNR1, LOC102724971, SQOR, LPXN, ITGA11, ABCA9, EBI3, CLMP, SLC40A1, CXCL17, TNFRSF4, TDO2, DLX4, HS3ST3A1, ARHGAP18, NR1H4, HEYL, SFXN3, PMP22, PLEKHG4B, CLVS1, IGLL5, PLAGL1, KYNU, CD14, CDH5, PLSCR4, RHOH, PI15, GDNF, TLR2, BEND6, STX11, RASIP1, SAMSN1, CCL3, FMO3, COL15A1, CLEC14A, SLC11A1, DLC1, NPTX2, CAVIN2, GPR4, CEBPD, C1QB, TGFA, AMIGO2, CR1, MICU3, PPM1L, SOD3, STOM, SDC2, POU2F2, SELP, GIMAP5, SH2B3, LAMA4, CFI, CLEC5A, SERPINE1, MAN2A1, ATRNL1, NKX3-1, P2RY8, RBP7, EGR3, VAT1L, TSHZ3, RCN3, MATN3, FMO2, ALPL, SPP1, IL32, BCL11B, ARHGAP31, SLC47A1, AHR, CD274, CAMK2D, NECAB1, IL1RN, APOBEC3G, TBX18, FCGR2A, ULBP3, VSTM4, CD86, SLC31A2, AQP1, KCNS3, ADGRA2, SLAMF8, TMEM200A, FLT3LG, RGCC, FTL, FIBIN, F13A1, IFI30, FGF13, PTEN, RNASE6, DYNLT3, PCOLCE2, CSGALNACT1, MEDAG, CX3CR1, TBXAS1, PTGER2, KIF18B, GSPT2, FAM81B, CH25H, TMEM26, SLCO2B1, SAMD5, RAP1GAP2, CSPG4, EDNRB, PIK3R5, PDGFRL, LIX1L, CACNA1H, C1QTNF6, RARRES1, F8A1, RRAS, SERPINB1, HSD17B11, C2CD4B, MARCKS, IL4R, LAMP5, CASP10, ZNF365, ESR1, PGR, APLNR, CNTN1, CCDC152, HK3, PRCD, P2RX7, HBA1, DLL4, ABCC3, BCHE, LRRC8C, CCDC85A, DACT2, TNFRSF11A, ITM2A, GFRA1, TYROBP, SNX20, APOL1, CNTNAP1, RECQL4, DKK2, GEM, PTPRC, GLRX, ARHGAP15, PTAFR, TNFRSF9, TCIM, NKD2, RARB, TPSAB1, C1S, COL14A1, PXDNL, THSD1, PLK3, PABPC3, LAG3, SH3BGRL, TNFRSF8, KCTD12, FGL2, NEGR1, CLDN9, CHN1, KLHDC1, DHRS9, RASSF2, ARHGAP30, NRP1, INHBA, NUPR1, NFAM1, ST3GAL5, SERPINI1, FZD1, COL1A1, CTSL, FBN1, TROAP, CXCL14, HCST, ECM1, ABCB4, HLA-DQA2, MKRN3, PARM1, SNAP25, CCL20, SLIT2, HCK, PDE4B, ITGA5, NLRP3, MEF2C, DIRAS3, CD53, PLPPR4, ST8SIA4, RGS7BP, RAB31, SNCA, THSD7B, CNRIP1, CADPS, PDZK1IP1, SGCD, FABP4, CP, GATM, CA2, ESM1, FGD5, CARD16, C16orf89, GREM1, NTS, FOSB, C1orf162, FBXO32, TM6SF1, TRPV2, CCR5, IFFO1, CORO1A, TAP1, IRF1, RRAGD, NRXN2, EGR1, POGLUT2, RIPOR2, SLC4A4, ADAMTS4, STAMBPL1, A2M, ABI3BP, COL11A1, C2, TPST2, LZTS1, HTR2B, CYBRD1, LYSMD2, TMOD2, JAK2, CTSK, RASGRP3, STARD5, EMILIN2, TIMP1, ABCA8, ADM, FOS, AXL, WNT5A, RASAL3, DEPTOR, SLC16A2, NIPAL2, CD79A, IGFBP4, SLC2A13, HS3ST3B1, ADORA2A, EXOC3L1, PTHLH, DUSP2, PDE2A, SERPINB9, DEPP1, CMKLR1, CYSRT1, GULP1, CHN2, CPE, HLA-DQA1, COL12A1, SIDT1, ITGAL, VCAN, SLC9A9, PGAM4, DHRS3, TRPA1, MAFF, NEFH, CCR1, STEAP4, PRKCB, ELFN1, WASF3, TSPAN8, IGF1, MAF, ESPL1, LILRB4, MT2A, SLC46A3, CCN4, PODN, FCHO2, HBEGF, INPP4B, LGALS9, AFAP1L1, MMRN1, EVA1C, PDE1A, C9, BEND4, IFNGR1, SBK2, ADAMTSL2, STAB1, IL21R, FHL2, CALD1, CNR1, APBB1IP, FOXB1, KLRG1, SCARF1, CPNE8, EMB, STARD13, FEZ1, ALPK2, FAM13C, CHSY3, ADAMDEC1, DKK3, NR3C1, OLFM1, CFB, SCIN, PLXNA4, CST7, PIF1, P3H3, P2RY2, CCL2, CD69, PLA2R1, TRIM47, KCNMB1, CPLX2, DOCK11, ZNF469, CRISPLD2, NT5E, FBN3, LRRC17, ADAM23, GLIPR2, TCF21, COL21A1, PLVAP, TACC1, CHGB, RFTN2, ZNF114, DRAM1, LXN, LPAR6, FGF7, MPP1, SNX10, RASA3, CPNE5, NIBAN1, FKBP7, AQP9, KLHDC7B, CHRD, HS3ST1, NEXN, GBP2, CD52, HLF, RAMP1, HNMT, RAB6C, GPR132, CD93, ADAMTS2, ISLR, GIMAP1, GPR65, LCN6, KLF6, KITLG, COLEC12, NOTCH4, HASPIN, PLXDC1, PLEKHO2, EFCC1, SULF1, BHLHE41, NINL, CYP1B1, FCER1G, MZB1, ANPEP, ARHGAP25, NCF2, CD68, NBL1, PROX2, LYPLAL1, PIK3AP1, LRRN3, CADM3, GJB6, TCF4, HBB, CDKN1A, VWC2, CLSPN, CD247, HOXC6, TPBG, ITPR2, GLT8D2, CD302, TLR1, AKR1C3, SHC2, OLFML3, NTRK2, PLCL1, PDGFD, SLC38A5, SERPINF1, NRP2, DUSP5, ARL15, CXCL12, ARHGAP24, TMEM215, EPAS1, RAMACL, KANK3, HCAR2, HNF1B, ITGAX, SOX18, HEY1, C7, KCND2, EPYC, SPHK1, PCSK6, PTGIS, BCL2, NDNF, PID1, TIE1, STARD8, GRIK3, DCHS1, FAS, WDR17, NOD2, SFMBT2, GALNT18, KCNJ8, COL8A1, GTSF1, STEAP2, RHOJ, MS4A7, CHI3L2, HLA-DQB2, ITK, CCL5, CD40, SLC6A16, CDK14, F5, C3, C3orf80, MAPRE2, GSDMC, CD84, SSTR1, ANKRD44, COL3A1, EPS8, SRPX2, CCND2, OBSCN, SLITRK4, PRKD1, HECW2, COL10A1, ACVRL1, RECK, KSR2, SMIM3, LIN7A, LACC1, EDA2R, MGP, COL5A3, TNFAIP8, GALNT5, SYNPO2, CXCL13, TEK, GJB2, SLC1A1, WAS, BCL2A1, CCL21, SLC28A2, GIMAP8, TYMP, TMEM176A, CALB2, FGB, GSDME, MMP13, ZCCHC24, MSC, KCNK6, LCP1, FHOD3, PDE3B, GUCY1A1, MAGEL2, GZMK, LDAF1, TNFAIP3, LHFPL6, COL4A1, HLA-DMA, SPIB, GBP4, IL6ST, BICC1, ATP8B4, DSEL, KLF9, ISM1, IL3RA, MRAP2, IL1B, NR4A3, SIRPB1, EIF3CL, PDZD4, CACNA1C, FRMD6, SPAG5, RBMS3, CYP27A1, COPZ2, LCN10, FYB1, EMILIN1, STK32B, DOK6, PYGO1, GPR68, COX7A1, ADGRB3, ELMO1, SULT1A3, EAF2, CSF2RB, PIK3CG, CLEC7A, CHST11, HLA-A, CDH13, CYS1, BIRC3, LUM, DAPL1, VSIG4, CLEC4E, CCDC102B, ANK1, DAB2, TNFSF10, CCDC80, HEPH, HLA-B, EFEMP1, NNMT, SIRPA, PTN, PLAAT4, PSMB9, MYOCD, THBS1, SLC18A2, PTPN7, APOC4, SIGLEC10, IGDCC4, TAGAP, A4GALT, PLA2G7, GPR78, PDCD1LG2, AOX1, KCNT2, CCDC150, KLF2, CCDC68, COL2A1, PNMA2, CCL18, NPR3, PYCARD, ADAMTSL4, CLEC4A, TLR8, FOXL1, CDC20B, RARRES2, ADAMTS10, RUNX1T1, SULF2, HLA-DOA, CD163L1, ATP8A2, LILRB1, CALCRL, CD163, SELL, UBA7, ME1, JAZF1, MFNG, CIMAP1B, KDR, TSHZ2, PLN, TGFBI, DOCK2, FLRT2, LY86, VNN2, SERPINA1, OGFRL1, COMP, KLHL6, ARHGDIB, CORIN, ELL2, SSC5D, ARHGAP10, PITX2, VWF, TLR4, RNFT2, PRELP, CREB3L1, RGS4, SACK1B, DLK1, C1QTNF7, LMO2, FSTL1, MAGEC2, ARHGEF15, SSUH2, LY96, ADCYAP1R1, RGL1, SATB1, CCL19, HP, TMEM119, KCNAB2, GIMAP7, TESC, BASP1, LRRC4B, SLA, ANTXR2, EGR2, PLEK, MEIS3, CDC42EP5, NME5, B2M, KIFC1, MYCT1, IFIT2, HLA-F, PLA2G2A, FCGBP, SPATA18, TSHZ1, MS4A6A, ALKAL2, JPH4, SLC43A1, GGT5, MCC, ACSL5, RGS5, GPR137B, RERG, CDH2, ANGPT2, CILP2, GATA6, NCKAP1L, ARHGAP9, ARX, FST, FN1, C1QA, DDR2, LRRC32, DERL3, GRIN2B, AOAH, FCMR, CMKLR2, GAB3, CYTIP, COL5A2, CIT, DOCK4, RCSD1, KCNH3, FGR, VAMP5, HHIPL1, CD34, SCG5, SCN1B, TCEAL7, HOXD10, GDF6, MNDA, IRAG2, EDNRA, CISH, FCGR3B, ITGB2, ZFHX4, MEGF10, GAS6, C3orf70, PRRG3, CCN1, EIF2S3B, SCUBE2, ZEB1, IL18, TRABD2A, ZEB2, CCNF, PWWP3B, CILP, TENM3, LAPTM5, ITGA8, SLC2A5, ADRA1B, LILRB3, NCF4, ITGB6, CD248, SMOC2, NAV3, PAMR1, PAEP, ADGRL4, PDGFRA, CD96, DCLK1, C8orf88, GNG11, ITPRIP, SNAI2, LOX, CLIC2, CMTM3, ITGBL1, NALF1, H2BC12L, ECM2, C12orf60, MAP1LC3A, LAMB1, LHX9, ID1, CACNA1G, SPRED1, HLA-DRB5, NPL, DOK2, PDE5A, HGF, PLXNC1, KIF17, CHI3L1, MT1H, RAMP3, RFTN1, CPA3, TBC1D4, SLPI, PLCB2, CD209, ANXA6, ITIH3, KCNA5, NFATC2, PDPN, LRRC15, MAOB, HLX, LRCH2, KIF12, ERO1B, ANOS1, TMEM154, NECTIN1, TIPARP, DPYSL2, SGK1, C1QTNF5, MMP9, APOL6, PTPRE, SPOCK1, TAFA2, TFPI, TICRR, PRICKLE2, PCK1, TLR3, BGN, SLC16A6, NR5A1, CSTA, NR4A1, CD2, RGS16, SETD7, TLL1, ROBO4, SKIDA1, BTK, PON3, TNFAIP6, RAC2, PDLIM5, MDFIC, DCHS2, VWA1, IL2RG, SLAMF7, RHOBTB3, GPSM3, SRGN, FKBP5, PCDH12, CDH11, NRROS, ADAM8, OR2I1, PPP2R2C, NAP1L3, GASK1B, ZNF521, CLCNKA, ICAM5, SOCS3, CNGB1, SAMD9L, MPEG1, PDK4, SIGLEC1, CCBE1, PSTPIP1, ASTN1, P2RY1, SLFN11, FAP, LPL, SMPDL3A, TAGLN, LMOD1, ABI3, C1R, LDLRAD4, NAAA, OVOL1, THBD, MRC2, PDE10A, FNDC1, DACT1, MCTP1, ARHGEF6, CSF2RA, SYCE1, SCUBE1, SYNPO, FPR1, C1QTNF1, SEMA3C, HEG1, ASPH, STAR, RTN1, CD28, EOGT, WDR62, ATP2A3, C11orf96, BNC1, CLEC11A, IL2RA, AGAP2, DCN, ACKR1, CYGB, SLITRK5, PKIB, CNTN4, SYDE1, RASSF10, CHRNA1, TBX15, TMEM150C, GPC6, DACT3, ENPP1, HLA-C, LRP1, CEACAM7, NRK, FAM171B, IL7, HAPLN1, RASSF5, SLC7A2, SPN, GIMAP4, GNB4, BMP2, LSP1, SIGLEC7, PLOD2, SCO2, DPYSL4, INPP5D, CDO1, GRAP, FOXF2, SLC37A2, SCN9A, ODAD2, IRS1, MT1M, ABCA6, PALM3, RORA, CXCL2, HOPX, VCAM1, GPR183, PLS3, PRDM1, TGM7, HMCN1, GUCY1A2, PLAT, CD180, PLPP4, OLFM4, EVI2B, ACTA2, IFI16, ADAM12, ADA2, CASS4, DOCK8, ATP10D, ALOX5, NTM, RGS2, MAP1LC3B2, CYBB, SPTBN5, TREM1, CFD, CCL8, VSIR, SLC16A14, FCN1, IL10RA, APOL4, APOL3, GPRASP1, OSBPL6, C2CD4C, SELPLG, GALNT15, ERAP2, PLAU, SBSPON, ADAMTS12, IL7R, RPS27L, EPSTI1, TTYH2, CAV1, MGAT5B, SCIMP, DHFR, CD300E, NID1, ADH1B, TRABD2B, SECTM1, HLA-DQB1, GSTM5, CD74, LCK, PLA2G2D, CLDN5, PRF1, WFDC1, CD8A, CD4, RAB3IL1, CXCL9, ETS1, PIEZO2, ITGA4, IKZF1, FILIP1L, LCN2, POU2AF1, RUNX1, GRK3, ECSCR, SAA2, TNFSF8, HCLS1, EDIL3, VWA5A, LOC102724197, HMOX1, CTBS, PCED1B, CELSR3, TLR6, MMP16, EPB41L3, CD44, ENG, NID2, WSCD1, PLCXD3, DPYSL3, SLC1A6, SKAP2, COL6A1, ADAMTSL1, CCR2, CLDN11, NKG7, EHD2, SDS, PSD3, PLD1, S100A8, SPARC, PPP2R2B, LPAR5, RAB8B, CXCL3, GNA15, MGLL, MMP11, FCGR1A, JAM2, SLC16A7, TRPC6, MFAP4, ELOVL2, LHFPL2, PRSS35, LYZ, PAPPA, DNAJC12, BTBD19, GNG4, MYOM3, GPX8, SGPP1, HAVCR2, GBP5, GPNMB, FOXF1, RUNX2, SCG2, CALHM5, CAMK4, PAG1, RIMBP2, SLITRK2, EDN3, ABCB1, PRKACB, NR5A2, LIPA, RUBCNL, APCDD1, DIO2, VGLL3, CACNA2D4, HLA-DRB1, F2R, ADGRL1, LILRA6, HSPB8, TSPAN5, ALDH1A3, SH2D3C, HTRA3, TRIM22, KCNE4, EMP3, JCAD, MFRP, IL15, STK17B, CSF1R, IRAG1, WIPF1, TMEM255A, GABRB3, SP6, QPCT, IFIT3, MMP2, DUSP1, MMP19, SLC2A3, PSMB10, ITM2B, THBS2, SCARF2, FLT4, APOC1, TGFB1I1, MSRB3, MMP12, ZFP36, DTNA, HAS2, PPP3CC, SULT1C4, B3GNT9, SNCAIP, MSN, RHOB, JAM3, CD200, CCDC69, SEMA6B, CXCL1, CPZ, UBD, BMERB1, MOXD1, SLC16A3, SLCO2A1, PROCR, NUDT10, ENAM, OLR1, CSNK2A3, FAM78A, SRPX, HBA2, TMEM86A, BTN3A3, SIRPB2, LAMA2, CALHM6, FXYD5, ANTXR1, TLE4, IGSF6, SASH3, DNAJB4, CELF2, PLAUR, TNFRSF11B, CYRIA, ARRDC3, NLRC4, ABLIM3, FCGR2C, ADGRF5, ADCY4, ZFPM2, PCDH17, FKBP1C, TPSB2, GIMAP2, FOXI3, HTRA1, PKIA, PRDM8, CSF3R, LHX4, FGF1, PLPPR3, LST1, EMCN, MME, NFASC, IRAK3, COL6A2, STING1, FLT1, AFF3, EVPLL, NDN, WDFY4, TMEM176B, PRDM6, IGSF23, OLFML2B, APOE, ITPR1, TNFSF13B, PTGER3, SFRP1, GGTA1, MYBL2, CAVIN1, GPRIN3, ITGA2, MAP1B, CFH, SERPINB2, ARHGAP20, PODNL1, AMPD3, MMRN2, TG, GJA1, CLEC10A, PTPRN2, ABHD3, DPP4, GPR84, JCHAIN, FERMT3, SLC24A3, ASPN, ACP5, ELOVL4, RD3, SAA1, ROBO2, MAP3K9, FGD2, VIM, RAMP2, OLFML1, CSMD1, NLGN4X, COL6A3, CLEC2B, MMP1, NUDT11, THSD7A, DPT, PTPN5, CHIT1, LDB2, TIPE3, OSCAR, SOD2, MANEA, MYO1F, VNN1, RCOR2, TNFRSF14, SFRP2, MYO1G, SFRP4, EIF5A2, MT1E, TRIL, JAK3, COXFA4L3, PROS1, FAM20A, LAIR1, COL1A2, CHST2, LRRK2, PTGDS, GZMA, CASP1, LHX1, C3AR1, FLI1, ITGAM, LY6G5B, THY1, KCNJ2, C1QC, PTGS2, ENPEP, MARCO, TMEM47, GAS1, SHE, CHST7, ARSI, MYH11, OMD, ADAP2, FOLR2, GPR176, ALOX5AP, TIGIT, MAN1C1, HLA-DPA1, IL18R1, FMO1, VIT, SERPINB8, ENPP2, HS6ST2, GATA4, SVEP1, PDE1B, BMP6, TNFRSF18, IGFBP7, PDLIM3, TNFRSF1B, CCN5, TM4SF18, RGS1, RASGRP2, AEBP1, VSNL1, TBX3, ZBTB16, RASGRF2, NLRP1, CARD6, TRPS1, CTSS, OGN, LRRC25, GAL3ST4, SPI1, GNG2, PAPSS2, SEMA5B, SPART, EBF1, PREX2, CD36, SERPINA3, CD48, CCL11, SERPING1, GYPC, MMP14, PCOLCE, JAML, KCNK3, STAT4, LYVE1, SYNE1, GMFG, DISP3, PDZRN4, IL2RB, INMT, SPARCL1, PARVG, CXCL8, COL16A1, GLI1, OSM, CNTN3, DGKI, PAX2, BIN2, ATP1B2, MT1G, LGALS2, SOCS2, LGALS1, EPHA3, SP140, TMEM273, PALLD, APOC2, ARSL, MKI67, TLR7, CXCR6, AIF1, PCYT1B, MRGPRF, MAPK11, DPP7, DIPK2B, CYTH4, XYLT1, ELN, ST8SIA1, MXRA8, MSR1, POMK, PHLDB2, TFEC, TIMP2, TREM2, SPON2, NLRC5, KCNA6, FAT4, PTPN22, HAND2, ERG, KCND3, IL6, GPR85, CLIC4, TMEM158, FBLN5, CAVIN3, ITGA1, MTUS1, IL33

Column: 41598_2019_42680_MOESM2_ESM.xlsx-Table_S9-Unnamed_1
Caption: the six genes examined and their respective primer pair sequences are shown in Table **S1**  supplementary tables
Genes (36): PRKACB, JAK2, LRRK2, ACVRL1, EPHA3, IRAK3, PRKD1, CAMK2D, JAK3, PIK3CG, CSF1R, TIE1, KDR, PDGFRA, TEK, DDR2, PLK3, STK32B, AXL, BTK, ITK, NTRK2, DCLK1, AKT3, MAP3K9, STK17B, CIT, HCK, MAPK11, PRKG1, CAMK4, FGR, FLT4, FLT1, PDGFRB, LCK

Column: 41598_2019_42680_MOESM2_ESM.xlsx-Table_S9-Unnamed_2
Caption: the six genes examined and their respective primer pair sequences are shown in Table **S1**  supplementary tables
Genes (32): FLT4, DDR2, MAP3K9, LCK, AXL, TIE1, ACVRL1, BTK, PLK3, PRKD1, ITK, EPHA3, HCK, CAMK4, TEK, PIK3CG, LRRK2, CSF1R, NTRK2, AKT3, PDGFRB, PDGFRA, FLT1, STK17B, PRKG1, STK32B, FGR, CAMK2D, DCLK1, CIT, KDR, IRAK3
